Paper: PMC10714642
Source: Rummagene, which extracts columns of genes from supplementary tables. Genes are given as human symbols even where the study used another organism, and not in the table's order.

Column: 12967_2023_4693_MOESM8_ESM.xls-Overlappig_genes-SYMBOL
Caption: prognostic gene signatures between long-term survival and short-term survival were identified from GEO dataset (GSE**8**)  Additional file 8: Intersection of gene signatures between early vs. late stage tumors and long-term vs. short survival patients
Genes (74): CRY1, EP400, CAPRIN1, GJC1, CD93, LIG4, RBM44, ARMC5, CITED2, HMGA2, COPB1, SLC25A30, EMP3, IAPP, CSNK2A1, CLDN15, THAP5, COIL, MMAA, LETMD1, COG6, IFT88, PIGR, ATP8A2, BICDL1, GFUS, PRKDC, ANKRD28, LMOD1, CNOT6, WNT4, PCDH17, BMP3, SIRT3, FOXRED2, SCG3, HSF4, YAP1, PRKCZ, RPS15, ABI2, TENT5A, TPM1, ANKRD17, TGDS, KAZALD1, NECAP2, VWA5B1, SLCO5A1, MYADM, ERCC1, TMEM178A, TSC22D2, SNX7, NGDN, MBD2, SPAG9, MARVELD3, TMEM37, DSTN, ZNF687, GIT2, ZC3H14, ABCC1, ZNF587, DYNC1H1, ZNF471, AFTPH, PDGFRB, SORBS1, ATP5IF1, PHF11, AGFG2, MAGOH

Column: 12967_2023_4693_MOESM7_ESM.docx-2-Antibody
Caption: immunohistochemistry (IHC). The primary antibodies were used for IHC were listed in Additional file **7**  Additional file 7: Table S1. Sequence of primers. Table S2. Antibodies for Western Blot. Table S3. Antibodies for IHC. Table S5. The association between Caprin-1 expression and clinical features in PDAC patients. Table S6. Survival analysis of variable features of PDAC patients
Genes (5): ULK1, MAP1LC3A, CD4, CD68, CD8A
